Source: Rummagene, which extracts columns of genes from supplementary tables. Genes are given as human symbols even where the study used another organism, and not in the table's order.

Genes (25): IL10RA, STING1, TRNT1, ADAR, LYST, AP1S3, NLRP3, TNFRSF1A, PLCG2, XIAP, IL36RN, IL1RN, LPIN2, PSTPIP1, MVK, SAMHD1, IL10RB, TREX1, IL10, IFIH1, NLRC4, CARD14, SH3BP2, NOD2, ACP5
Column: v1.xml-Table_1-Gene

Genes (13): IL36RN, LYN, IL1RN, PSMB8, TNFRSF1A, NLRP3, SH2D1A, TREX1, MEFV, XIAP, MVK, SH3BP2, PSTPIP1
Column: v1.xml-Table_4-Gene_mutated

Paper: PMC4563985
